Source: Rummagene, which extracts columns of genes from supplementary tables. Genes are given as human symbols even where the study used another organism, and not in the table's order.

Genes (60): CCL20, CD14, CD81, CD69, CXCR1, CD28, CD96, TNFRSF8, CXCL11, CD4, CCL7, CTSG, TLR4, KLRG1, ENTPD1, CCL2, IL6ST, CD44, IL7, IL27, IFNGR1, LAG3, CD180, CD36, IFNAR1, LTA, CXCR3, SLC44A1, CCR3, BPI, TNFRSF4, CCR4, CD2, CSF1R, CXCL10, TLR8, IFNAR2, KLRD1, CD22, CXCR2, LAMP1, CCR6, CD72, LAMP2, SOD1, SOD2, CD93, HPRT1, CD19, CD40, IL6R, CTLA4, CIITA, FCER2, GAPDH, CCL5, TNFSF4, IL18, CXCL12, IL15
Column: 12033_2014_9813_MOESM2_ESM.doc-0-Gene
Caption: Supplementary material 2 (DOC 280 kb)

Paper: PMC4298676
